Paper: PMC10920999
Source: Rummagene, which extracts columns of genes from supplementary tables. Genes are given as human symbols even where the study used another organism, and not in the table's order.

Column: CAS-115-894-s001.xlsx-For_Suppl_Table-230912-Unnamed_18
Genes (55): KDM6A EP300 NFE2L2 SDHA PRKCI TSC2 BCL2L11 ABL1 TSC1 IGF2 NOTCH1 FGFR1 NOTCH2 SMARCA4 NTRK1 MAP3K4 PDGFRB NF1 MAP2K2 SETBP1 CHEK2 MDM4 SDHB CDKN2A PALB2 BRAF EGFR MET NT5C2 ERBB2 APC NOTCH3 ERBB4 ATM TP53 ALK MSH2 FLT3 ROS1 SETD2 MLH1 AXIN1 ERBB3 CREBBP IDH2 KIF5B BRCA1 CD274 PTCH1 MTOR FGFR3 TACC3 POLD1 BRCA2 PIK3R2
